Paper: PMC5173049
Source: Rummagene, which extracts columns of genes from supplementary tables. Genes are given as human symbols even where the study used another organism, and not in the table's order.

Column: oncotarget-07-41154.nxml--Gene
Caption: final reaction volume, 7 μl Master mix (Maxima SYBR Green qPCR Master Mix, Biotium **2**)  Selected genes for qPCR microarray validationReverse PrimerTYRP1CNTN1UCHL1MTSS1TIAM1GAPDH
Genes (6): CNTN1, GAPDH, MTSS1, TIAM1, TYRP1, UCHL1

Column: oncotarget-07-41154-s003.docx-1-HLA-DQB1_HLA-DRB3_HLA-DRB5_HLA-DPA1_HLA-DPB1_HLA-DMB_HLA-DOA_HLA-DQA2_HLA-DOB_HLA-DMA_HLA-DQA1_HLA-DRA
Caption: Regarding DAVID functional annotation clustering (Table S1 and **S2**)
Genes (15): CLDN10, F11R, HLA-DMA, HLA-DMB, HLA-DOA, HLA-DOB, HLA-DPA1, HLA-DPB1, HLA-DQA1, HLA-DQA2, HLA-DQB1, HLA-DRA, HLA-DRB3, HLA-DRB5, NCAM2

Column: oncotarget-07-41154-s003.docx-2-PCDHB9_MYO6_PCDHB5_PCDHB6_PCDHB3_PCDHB16_PCDHB2_PCDHB14_PCDHB11
Caption: Regarding DAVID functional annotation clustering (Table S1 and **S2**)
Genes (11): APBB2, CCN1, MYO6, PCDHB11, PCDHB14, PCDHB16, PCDHB2, PCDHB3, PCDHB5, PCDHB6, PCDHB9

Column: oncotarget-07-41154-s003.docx-3-PCDHB5_PCDHB6_PCDHB3_PCDHB16_PCDHB2_APBA2_PCDHB14_PCDHB11
Caption: Regarding DAVID functional annotation clustering (Table S1 and **S2**)
Genes (10): APBA2, MYO6, PCDHB11, PCDHB14, PCDHB16, PCDHB2, PCDHB3, PCDHB5, PCDHB6, PCDHB9

Column: oncotarget-07-41154-s003.docx-6-HLA-DQB1_HLA-DRB3_HLA-DRB5_HLA-DPA1_HLA-DPB1_HLA-DMB_HLA-DOA_HLA-DQA2_HLA-DOB_HLA-DMA_HLA-DQA1_HLA-DRA
Caption: Regarding DAVID functional annotation clustering (Table S1 and **S2**)
Genes (14): HLA-DMA, HLA-DMB, HLA-DOA, HLA-DOB, HLA-DPA1, HLA-DPB1, HLA-DQA1, HLA-DQA2, HLA-DQB1, HLA-DRA, HLA-DRB3, HLA-DRB5, NCAM2, NRCAM
